Source: Rummagene, which extracts columns of genes from supplementary tables. Genes are given as human symbols even where the study used another organism, and not in the table's order.

Genes (17): ARHGAP6, ZNF664, USP53, APOE, SRPX, VEGFA, CAB39L, TSPYL4, GNAS, HFE, PHF2, COL1A2, SORBS2, TDRD5, KLF5, MIDN, MTHFR
Column: genes-16-00040.nxml-Table_1-Gene_ID

Paper: PMC11765502
